Paper: PMC2749059
Gene lists read by software from the paper's tables and supplementary files (Rummagene). Names were converted to human gene symbols, whatever the organism studied; row order is not kept.

Column: 1471-2407-9-318.nxml--GENE_Symbol
Caption: Affymetrix hybridization data we identified 7 and 5 hybridization probes for the LNCap and 22Rv**1**  Candidates for sequencing analysis in the LNCaP and 22Rv1 selected using GINIPARD3ANKRD28CLPTM1VRK3GTPBP2LOC692247AFF1AS3TTLL7PDSB5EIF5EIF2C2
Genes (10): AFF1, AGO2, ANKRD28, CLPTM1, EIF5, GTPBP2, PARD3, PDS5B, TTLL7, VRK3
